Source: Rummagene, which extracts columns of genes from supplementary tables. Genes are given as human symbols even where the study used another organism, and not in the table's order.

Genes (12): C12orf57, C2, C3, C4A, C5, C6, C9, HM13, HMX1, HSPB8, PLAC8, SUPT20H
Column: v1.xml-Table_1-Nucleus

Paper: PMC13606672
